Gene lists read by software from the paper's tables and supplementary files (Rummagene). Names were converted to human gene symbols, whatever the organism studied; row order is not kept.

Genes (6): NKX3-2, TMEM200B, PLEKHO1, IFIT1, ISG15, KCNMB1
Column: WJG-27-1465.nxml--Gene_increased
Caption: the (-)antibiotics (n = 33) group of tumor samples, 30 DEGs were decreased and 1**8**  Differentially expressed genes, (+)antibiotics vs (-)antibiotics, common to both tumor and nontumor samplesPLEKHO1TMEM200BISG15IFIT1NKX3-2KCNMB1

Paper: PMC8047535
